Paper: PMC3760222
Gene lists read by software from the paper's tables and supplementary files (Rummagene). Names were converted to human gene symbols, whatever the organism studied; row order is not kept.

Column: v1.xml-Table_3-Gene
Genes (8): BICRA CACNA1C DMRTB1 DSCAML1 MAP1A MARCKS PPP1R12C SLC26A1
